Paper: PMC12705832
Source: Rummagene, which extracts columns of genes from supplementary tables. Genes are given as human symbols even where the study used another organism, and not in the table's order.

Column: 13577_2025_1331_MOESM1_ESM.xls-Sheet1-Unnamed_14
Genes (60): QTMAN, RBM4, VAT1L, NEURL4, PIP4K2A, ZNF470, DMXL2, ASAP1, TMEM245, AGPAT3, UBR5, MEMO1, STK39, CLMP, GSK3B, ZC3HC1, STAU2, ACP6, ZBTB16, LRBA, PANX2, IP6K2, NRIP1, ADAMTS6, TMEM165, DGCR8, TMSB4X, GRWD1, MTERF4, SNRPN, MT-ND5, NUP107, SCLT1, HIBADH, NEK4, SMARCC1, PTPN12, ATP2A2, TSLIG3A, ARAP1, RPL23A, SMG5, OMA1, UBXN7, EPS15L1, ZDHHC4, BICD2, LIN52, DUSP22, MBOAT2, KANK1, PINK1, RSU1, CHD1L, AHNAK2, THEMIS2, CORO1C, FABP6, CWF19L1, KIF2A
